Paper: PMC7608942
Source: Rummagene, which extracts columns of genes from supplementary tables. Genes are given as human symbols even where the study used another organism, and not in the table's order.

Column: pcbi.1008318.s029.xlsx-S13_Table_Fungi_SynNet_Blocks-Unnamed_2; pcbi.1008318.s030.xlsx-S14_Table-Unnamed_2
Caption: FIBs homologs (S11 Table indicates the block indexes in the first column; see also **S13 Table**)  All edges found at k-clique = 3 for the protein-coding genes within the Fungi FIB syntenic blocks.(XLSX)  Click here for additional data file
Genes (7): ATP5PF, F2, F3, F5, F7, F8, F9
